Gene lists read by software from the paper's tables and supplementary files (Rummagene). Names were converted to human gene symbols, whatever the organism studied; row order is not kept.

Genes (10): CLIC1 PGAM1 FSCN1 HLA-A EHD1 RPLP0 CAV1 TPI1 CAP1 TKT
Column: ZJEV_9_1706801.nxml--Symbol
Caption: most of the identified proteins are involved in cellular signalling and actin cytoskeleton regulation (**Table 2**)  List of top 10 up-regulated proteins based on fold change in EVs from reactive astrocytes compare to control astrocyteTKTCAV1RPLP0TPI1CLIC1EHD1CAP1PGAM1FSCN1HLA-A

Paper: PMC6968484
